Paper: PMC12962173
Source: Rummagene, which extracts columns of genes from supplementary tables. Genes are given as human symbols even where the study used another organism, and not in the table's order.

Column: mmc2.xlsx-FKBP_vs_ORP5-T_Gene_names; mmc2.xlsx--_biotin-T_Gene_names
Genes (802): AAAS, AAK1, ABCD3, ABCF1, ABCF2, ABCF3, ACACA, ACACB, ACAT1, ACOT9, ACSL3, ACTR2, ADSL, AFG3L2, AFTPH, AGTPBP1, AHCTF1, AHNAK, AHNAK2, AHSA1, AIMP1, AKAP8L, ALDH18A1, ALPL, ALYREF, ANAPC1, ANKLE2, ANXA1, AP1G1, AP2A1, AP3B1, ARF4, ARF5, ARFGAP1, ARHGAP1, ARL1, ASCC3, ASPH, ATAD1, ATAD3A, ATAD3B, ATF6, ATL3, ATP1B3, ATP2A2, ATP5F1C, ATP5IF1, ATP6V1A, ATXN2L, AURKA, AURKB, AZGP1, B2M, BAG2, BASP1, BAZ1B, BCAP31, BCAS2, BIRC6, BLMH, BUB1B, BUB3, C1QBP, CACYBP, CAD, CALD1, CALML5, CAND1, CANX, CAPRIN1, CAPZA1, CAPZA3, CAPZB, CASC3, CASP14, CBX3, CC2D1A, CCDC86, CCNT1, CCT3, CCT4, CCT6A, CCT7, CCT8, CD44, CDC20, CDC5L, CDK2, CDKAL1, CDKN2AIP, CEMIP2, CEP170, CEP72, CHCHD3, CHD1, CHD4, CHMP4B, CHORDC1, CHTOP, CISD2, CKAP4, CLCC1, CLINT1, CLPTM1L, CLTC, CLU, CMPK1, CNN2, CNOT1, CNOT7, COPA, COPB1, COPB2, COPE, COPS3, CPS1, CPT1A, CSE1L, CTPS1, CUL4A, CXADR, CXCR4, CYLD, DAG1, DARS1, DBNL, DBT, DCD, DDOST, DDX1, DDX17, DDX19A, DDX20, DDX21, DDX24, DDX27, DDX54, DEPDC7, DHCR7, DHX15, DHX30, DHX33, DHX9, DIAPH1, DIAPH3, DIS3, DISP1, DNAJA1, DNAJA2, DNAJA3, DNAJC1, DNAJC11, DNAJC13, DNM1L, DNM2, DOCK6, DOCK7, DPM1, DRG1, DSC1, DSG1, DSG2, DTL, DVL2, DYNC1H1, DYNLT1, EBNA1BP2, ECE1, ECH1, ECHDC1, EDC3, EDF1, EEF1A2, EEF1B2, EEF1D, EEF1G, EEF2, EGFR, EHBP1, EHD1, EHD2, EIF2A, EIF2B1, EIF2B2, EIF2S1, EIF2S2, EIF3D, EIF3F, EIF3G, EIF3I, EIF3L, EIF4A1, EIF4B, EIF4E, EIF5B, EIF6, ELAVL1, EMC1, EMD, ENO1, EPB41L4B, EPHA2, EPPK1, EPRS1, ERBIN, ERLIN1, ERLIN2, ESYT2, ETF1, EXOC4, EYA4, FABP5, FAF2, FAM120A, FASN, FASTKD2, FAU, FBL, FDPS, FEN1, FGF2, FH, FLOT1, FNDC3A, FSCN1, FTSJ3, FUS, G3BP2, G6PD, GAPVD1, GART, GCLM, GDI2, GEMIN4, GEMIN5, GFPT1, GMPS, GNL2, GNL3, GOLGA5, GPATCH4, GPI, GRAMD1B, GSDMA, GSK3B, GTPBP4, H1-4, H1-5, H3-7, HACD3, HADHB, HAL, HDAC2, HDLBP, HEATR1, HGSNAT, HIP1R, HLA-C, HLTF, HM13, HMGA1, HMGN2, HNRNPA0, HNRNPAB, HNRNPC, HNRNPD, HNRNPDL, HNRNPH1, HNRNPH2, HNRNPL, HNRNPU, HP1BP3, HSD17B10, HSD17B12, HSP90AB1, HSPA6, HSPD1, HSPH1, HUWE1, HYOU1, IDH2, IDH3B, IFI16, IFIT1, IGBP1, IGF2BP1, IGF2BP3, IGF2R, IL33R, ILF2, ILF3, IMMT, IMPDH2, INF2, IPO7, IPO8, IPO9, ITCH, ITGA1, ITGA2, ITGA3, ITGA5, ITGA6, ITGAV, ITGB1, ITPR1, ITPR3, JAGN1, JPT1, JUP, KARS1, KHDRBS1, KIF11, KIF23, KIRREL1, KPNA2, KPNA6, KPNB1, KPRP, KRT1, KRT14, KRT18, KRT6B, KTN1, LARP1, LARP4, LARS1, LAS1L, LASP1, LBR, LDHB, LGALS3BP, LIMA1, LMNA, LMNB1, LONP1, LRPPRC, LRRC40, LRRC47, LRRC59, LSG1, LUZP1, LYAR, MACO1, MAGED2, MAP2K3, MAP4, MAP7, MAP7D3, MAPRE2, MARCKS, MAT2A, MBOAT7, MCAM, MCCC2, MCM2, MCM4, MCM6, MCM7, MCMBP, MCTP2, MDC1, MDH2, MEPCE, MET, MINK1, MISP, MKI67, MLH1, MOSPD2, MOV10, MRE11, MRPL30, MRPL4, MRPL49, MRPS22, MRPS27, MRPS34, MRPS5, MRPS9, MSH2, MSH3, MTDH, MTHFD1, MTPAP, MTREX, MVP, MYBBP1A, MYH9, MYL6, MYO1B, MYO1C, MYO1E, MYO6, MYOF, MYPN, NAA10, NAP1L1, NAP1L4, NAT10, NCAPD2, NCAPG, NCAPH, NCBP1, NCCRP1, NCLN, NDC1, NDUFS1, NDUFS8, NDUFV1, NIPBL, NMD3, NOC2L, NOLC1, NONO, NOP16, NOP2, NOTCH2, NPM1, NSDHL, NSUN2, NUCLEOLIN, NUFIP2, NUP107, NUP133, NUP160, NUP205, NUP88, NUP93, OAT, OSBPL10, OSBPL3, OSBPL5, OXSR1, P4HB, PABPC4, PAICS, PAK2, PAK4, PARP1, PARP2, PATL1, PC, PCBP1, PCCA, PCCB, PCDH7, PCM1, PDCD11, PDCD6, PDE3A, PDIA6, PDS5A, PDS5B, PEG10, PFKM, PFKP, PFN1, PGAM5, PGD, PHB2, PHF6, PIGK, PKN2, PKP2, PKP3, PLAA, PLCB4, PLEC, PLK1, PLOD1, PLRG1, PNN, PNO1, POLD1, PPP1CA, PPP1R13L, PPP1R15B, PRDX1, PRKDC, PRPF19, PRPF3, PRPF31, PRPF4, PRPF40A, PRPF6, PRPF8, PRR11, PRRC2A, PRRC2C, PSIP1, PSMA3, PSMA4, PSMB5, PSMB6, PSMC1, PSMC2, PSMC4, PSMC5, PSMD14, PSMD3, PSMD5, PTBP1, PTPN1, PTPN2, PURA, PYM1, RAB3GAP2, RAB8A, RACK1, RAD50, RALY, RAN, RANBP2, RANGAP1, RARS1, RBBP4, RBBP7, RBM14, RBM15, RBM25, RBM28, RBM34, RBM4, RCN2, RFC1, RFC2, RHEB, RIN1, RNF213, ROBO1, ROR2, RPAP3, RPF2, RPL10, RPL10A, RPL11, RPL13, RPL14, RPL15, RPL18, RPL18A, RPL19, RPL21, RPL22, RPL23, RPL23A, RPL26L1, RPL27, RPL28, RPL30, RPL31, RPL32, RPL34, RPL35A, RPL37A, RPL38, RPL4, RPL5, RPL6, RPL7A, RPL8, RPL9, RPLP1, RPLP2, RPN1, RPN2, RPS10, RPS11, RPS12, RPS13, RPS14, RPS15, RPS16, RPS17, RPS18, RPS19, RPS20, RPS23, RPS24, RPS25, RPS27L, RPS3, RPS3A, RPS4X, RPS5, RPS6, RPS6KA3, RPS7, RPS8, RPS9, RRBP1, RRP12, RRP1B, RRP8, RRS1, RSL1D1, RTCB, RTN4, RUVBL1, RUVBL2, S100A6, SAE1, SAFB, SAP18, SBSN, SCAMP3, SCD, SCRIB, SCYL1, SEC16A, SEC22B, SEC23A, SEC23B, SEC24A, SEC24B, SEC61A1, SEC63, SERPINB12, SERPINB3, SERPINH1, SF3A3, SF3B1, SF3B3, SF3B4, SF3B5, SFPQ, SFXN1, SFXN3, SH2D4A, SH3BP4, SHC1, SHTN1, SLC12A7, SLC16A1, SLC16A3, SLC1A5, SLC25A10, SLC25A11, SLC25A13, SLC25A24, SLC25A3, SLC25A5, SLC25A6, SLC29A1, SLC2A1, SLC30A1, SLC38A1, SLC38A2, SLC39A10, SLC39A7, SLC3A2, SLC4A7, SLC7A2, SLC7A5, SLCO4A1, SLK, SLTM, SMARCA5, SMC3, SMC4, SNAP23, SNAP29, SNAP47, SND1, SNRNP200, SNRPA1, SNRPD3, SNRPE, SNRPF, SNW1, SNX2, SOAT1, SON, SPAG5, SPART, SPATA2, SPECC1, SRM, SRP14, SRP54, SRP68, SRPRA, SRPRB, SRSF1, SSB, SSBP1, SSR3, SSR4, SSRP1, STAT1, STAT3, STEAP3, STIM1, STIM2, STOM, STOML2, STT3B, STX18, SUMO1, SUPT16H, SURF4, SURF6, SYAP1, SYNCRIP, SYNJ2, SYTL4, TAF15, TAGLN2, TANC1, TAP1, TARS1, TCOF1, TCP1, TDP2, TECR, TES, TGM3, THOC2, TIMM50, TLN1, TMEM132A, TMEM165, TMEM209, TMEM214, TMEM237, TMEM41B, TMPO, TNFAIP2, TNK1, TNPO1, TNPO3, TNS3, TOE1, TOMM40, TOP1, TOP2A, TOR1AIP1, TOR1AIP2, TRAP1, TRIM25, TRIM26, TRIP12, TRIP13, TRMT10C, TRMT6, TTC9C, TTF2, TTK, TTN, TUBA1C, TUBA4A, TUBB3, TUBB4A, TUBB6, TUBGCP2, TUBGCP3, TUFM, TWF2, TXN, TYMS, UACA, UBA2, UBAP2L, UBR4, UNC45A, UPF1, UPF3B, UQCRC2, USE1, USP10, USP9X, UTP3, VANGL1, VAPA, VAPB, VARS1, VDAC1, VDAC2, VDAC3, VRK1, VRK2, WDR36, WNK1, XPO1, XPOT, XRCC5, XRCC6, YARS1, YBX1, YIF1A, YKT6, YTHDC2, YTHDF1, YTHDF2, YWHAZ, ZC3H13, ZC3HAV1, ZFR, ZNF326, ZNF593, ZNF622
